Paper: PMC9568547
Source: Rummagene, which extracts columns of genes from supplementary tables. Genes are given as human symbols even where the study used another organism, and not in the table's order.

Column: 41467_2022_33609_MOESM9_ESM.xlsx-Fig_2B_top-Unnamed_0; 41467_2022_33609_MOESM9_ESM.xlsx-Fig_2B_bottom-Unnamed_0
Genes (5): DDX43, PAGE5, MAGEC2, SPA17, MAGEC1
